Source: Rummagene, which extracts columns of genes from supplementary tables. Genes are given as human symbols even where the study used another organism, and not in the table's order.

Genes (14): XPA XRCC3 OGG1 LIG4 ERCC3 PCNA PNKP FEN1 ERCC2 TDP1 BRCA1 APEX1 XRCC1 APTX
Column: v1.xml-Table_1-Affected_DNA_Repair_Pathway_Gene

Paper: PMC5316312
